Paper: PMC12558612 (part 2 of 2)
Gene lists read by software from the paper's tables and supplementary files (Rummagene). Names were converted to human gene symbols, whatever the organism studied; row order is not kept.

Column: pgen.1011848.s022.xlsx-MM_vs_Premalignant-ENSG_ID
Genes (1941): A1BG, A4GALT, AARSD1, AASDHPPT, ABCA1, ABCB9, ABCD1, ABHD14A, ABHD14B, ABHD15, ACACA, ACADVL, ACAT1, ACP5, ACSL1, ACSM3, ACVR1, ACVR1B, ACY1, ACYP1, ADAM10, ADAM15, ADAM17, ADAM23, ADAM8, ADAM9, ADAP2, ADAT1, ADD3, ADGRE5, ADGRG5, ADIPOR2, ADISSP, ADM, ADM2, ADORA2A, ADPRS, ADRB2, AEBP1, AEN, AFMID, AGO2, AGPAT2, AGPAT3, AGTRAP, AHCY, AHCYL1, AHI1, AHNAK, AIM2, AIMP2, AKAP12, AKIRIN2, AKNA, AKR1C3, ALCAM, ALDH2, ALDH3A2, ALDOC, ALG3, ALOX5, ALOX5AP, ALYREF, AMFR, ANG, ANKRD44, ANKRD49, ANTXR2, ANXA1, ANXA11, ANXA2, ANXA5, ANXA6, AOAH, AP1G2, AP1S2, APBB1IP, APOBEC3A, APOBEC3F, APOM, APP, AR, AREG, ARF1, ARF3, ARFGAP3, ARHGAP11A, ARHGAP24, ARHGAP6, ARID3A, ARID5A, ARID5B, ARL14EP, ARL16, ARL3, ARL4A, ARL4C, ARL6IP1, ARMC2, ARMC6, ARMH1, ARRDC3, ARSA, ARSK, ASCL2, ASF1B, ASIP, ATG4D, ATP10B, ATP13A3, ATP1B3, ATP2B4, ATP5F1D, ATP6V1D, ATR, ATRN, ATXN3, ATXN7, AUTS2, AVEN, AVPI1, AXL, AZGP1, B3GALT4, B3GNT7, B4GALT1, BAK1, BATF, BCAP29, BCAR3, BCAT2, BCKDK, BCL10, BCL11A, BCL2, BCL2A1, BCL7A, BCL7C, BDH1, BET1L, BEX2, BEX4, BEX5, BHLHE40, BIK, BLK, BLNK, BLVRA, BMP3, BMP6, BMP8B, BMPR1B, BMPR2, BOLA2B, BOP1, BORCS5, BORCS6, BRD3OS, BRI3BP, BST2, BTBD3, BTF3, BTLA, BTN3A1, BTN3A2, BZW2, C12orf75, C15orf40, C16orf54, C1QA, C1QBP, C1orf162, C1orf21, C2, C20orf96, C2orf76, C3, C3AR1, C5AR1, C5AR2, C5orf15, C5orf63, C9orf85, CA1, CADM1, CALCRL, CALHM2, CALHM6, CALR, CAMK1, CAMSAP2, CAPG, CAPN2, CARD16, CARNMT1, CASP8, CAV1, CBX1, CBX7, CCAR2, CCDC106, CCDC14, CCDC22, CCDC34, CCDC6, CCDC85B, CCDC86, CCDC88A, CCDC93, CCL28, CCL3, CCL4, CCL5, CCN2, CCNB1IP1, CCNH, CCR1, CCR10, CCR4, CCR5, CCR8, CCRL2, CCSAP, CCSER1, CCT2, CCT3, CCT5, CCT6A, CD151, CD163, CD163L1, CD180, CD19, CD1C, CD1D, CD2, CD200, CD200R1, CD22, CD226, CD244, CD247, CD27, CD28, CD320, CD36, CD38, CD3E, CD4, CD40, CD40LG, CD44, CD46, CD47, CD48, CD52, CD53, CD58, CD6, CD63, CD68, CD7, CD70, CD72, CD74, CD79A, CD79B, CD81, CD82, CD86, CD8A, CD9, CD96, CD99, CDC25B, CDC34, CDC42EP3, CDCA2, CDHR3, CDK1, CDK16, CDK4, CDK6, CDKN1A, CDKN1B, CDKN2A, CDKN2AIP, CDYL, CEACAM1, CEACAM21, CEBPB, CEMIP2, CENPH, CENPK, CENPL, CENPM, CENPN, CENPP, CENPT, CENPU, CENPW, CEP170, CFAP20, CFAP68, CFAP73, CFDP1, CFH, CGRRF1, CHAC2, CHAF1A, CHCHD3, CHID1, CHKA, CHMP4B, CHMP5, CHMP7, CHN2, CHORDC1, CHPT1, CHRFAM7A, CHST13, CHSY3, CHTOP, CIMAP1B, CISD1, CISD3, CISH, CKAP2, CKAP2L, CKAP4, CKS1B, CKS2, CLASP2, CLCF1, CLCN3, CLDN3, CLEC11A, CLEC2B, CLEC2D, CLIC3, CLIC4, CLMB, CLPTM1L, CLPX, CLTC, CMPK2, CMSS1, CNN3, CNOT1, CNOT6L, CNPPD1, CNTN1, CNTN5, CNTNAP2, COA1, COA4, COA6, COBLL1, COG6, COL19A1, COL4A4, COL4A5, COL4A6, COL6A3, COL9A2, COL9A3, COLQ, COP1, COPA, COPG2, COPS8, CORO1B, CORO7, COTL1, COX10, COX5A, COX7C, CPNE8, CPOX, CPT1A, CR1, CR2, CRB3, CREB1, CREB3, CREM, CRIP1, CRIP3, CRKL, CRLF3, CROT, CRTAM, CRYBG1, CRYZ, CSE1L, CSGALNACT1, CSNK1E, CSNK1G3, CSRNP1, CST6, CSTF3, CTCF, CTDSP2, CTLA4, CTNNB1, CTNND1, CTNS, CTPS1, CTSF, CTSH, CTSL, CTSO, CTSW, CUTC, CWC15, CX3CR1, CXCL16, CXCR2, CXCR3, CXCR4, CXCR6, CYB561A3, CYBB, CYP51A1, CYRIB, CYTH1, DAG1, DBF4, DBI, DBN1, DBNDD1, DBNDD2, DCAF12, DCAF8, DCK, DDA1, DDAH2, DDB2, DDIT4, DDX10, DDX31, DDX3Y, DDX49, DDX60, DDX60L, DEF6, DENND2B, DENND2C, DENND3, DENND4C, DERL3, DGKA, DHFR, DHRSX, DHX33, DHX37, DHX40, DHX58, DIAPH1, DIP2A, DKK1, DLG1, DMAC1, DMAC2, DMAP1, DMXL1, DNAJB2, DNAJC3, DNASE1L1, DNLZ, DNMT3A, DNPH1, DOCK11, DORIP1, DPCD, DPH2, DPH5, DPH6, DPH7, DPP4, DPY19L1, DRAM1, DRC9, DTNBP1, DTX1, DUS1L, DUS3L, DUSP1, DUSP18, DUSP2, DUSP4, DUSP5, DUT, DYNC1I2, DYNC2I2, DYSF, DZIP3, EBPL, ECI1, EDEM3, EEA1, EEF1AKMT4, EEF1E1, EFNB1, EGR1, EHD1, EI24, EIF2AK2, EIF2AK3, EIF3B, EIF4A1, EIF4A3, EIF4EBP2, EIF4EBP3, EIF4G3, EIPR1, ELL2, ELL3, ELOVL7, ELP1, ELP3, EMC8, EML4, EMP1, EMP3, ENC1, ENDOG, ENG, ENTPD1, ENTR1, EOMES, EPB41L3, EPHB1, EPHB6, EPOR, EPS15L1, EPSTI1, ERAP1, ERAP2, ERBB2, ERC1, ERCC3, ERCC5, ERCC6L2, EREG, ERG28, ERO1B, ESCO2, ESRRA, ESRRG, ESYT2, ETF1, ETFA, ETV6, EXOC1, EXOSC5, EXTL2, EZR, F11R, F12, F13A1, F5, FAAH, FAAH2, FABP5, FAH, FAHD1, FAM111A, FAM114A1, FAM133A, FAM13A, FAM13B, FAM174A, FAM177A1, FAM185A, FAM199X, FAM216A, FAM234A, FAM3C, FAM43A, FANCA, FANCG, FARP2, FAS, FASLG, FASTKD1, FASTKD4, FBLN2, FBLN5, FBXO22, FBXO31, FBXO38, FBXW11, FCER1A, FCER2, FCGR2A, FCGR2B, FCGR3A, FCGRT, FCHSD1, FCMR, FCRL1, FCRL2, FCRL3, FDXR, FEN1, FER, FFAR2, FGD2, FGD4, FGF14, FHIT, FIBP, FKBP2, FKBP5, FLNA, FLT3, FLT3LG, FNBP1, FNIP1, FOLR3, FOS, FOSB, FOXO1, FPR1, FPR2, FRA10AC1, FRY, FSCN1, FURIN, FZD1, FZD3, FZD6, G6PC3, GABARAPL1, GABBR1, GADD45A, GADD45B, GALNT1, GALNT3, GAPDH, GAR1, GART, GAS6, GAS7, GATC, GCSAM, GCSH, GDE1, GEMIN6, GFI1, GGA2, GGH, GGT1, GIMAP1, GIMAP4, GIMAP7, GK, GLCCI1, GLRX, GLT1D1, GLUL, GMNN, GMPPB, GMPR, GNA13, GNA15, GNG2, GNLY, GOLGA8A, GON4L, GPATCH11, GPATCH4, GPCPD1, GPI, GPR132, GPR183, GRAMD4, GRHPR, GRN, GSAP, GSR, GSS, GSTA4, GSTM1, GSTP1, GTSF1, GXYLT1, GYS1, GZMB, H1-10, H1-2, H1-4, H2AC11, H2AC14, H2AC16, H2AC6, H2AC8, H2BC11, H2BC12, H2BC4, H2BC5, H2BC7, H3C3, H4C16, H4C6, H4C8, HAAO, HACD2, HACD4, HADH, HAGHL, HAUS6, HAVCR2, HBB, HBEGF, HCST, HDAC1, HDAC7, HDAC8, HDAC9, HDGF, HDHD5, HEATR3, HEBP1, HELLS, HELZ, HELZ2, HERC5, HERC6, HERPUD1, HEXA, HEXD, HEXIM2, HEY2, HGF, HIF1A, HIPK2, HIVEP1, HLA-B, HLA-DMA, HLA-DPA1, HLA-DPB1, HLA-DQA1, HLA-DQA2, HLA-DQB1, HLA-DRA, HLA-DRB1, HLA-DRB5, HLA-F, HMGA1, HMGB1, HMGB2, HMGB3, HNRNPLL, HOMER1, HOMER2, HOOK1, HOPX, HP, HPRT1, HSBP1L1, HSF4, HSH2D, HSP90B1, HSPA1A, HSPA4L, HSPD1, HYAL2, HYI, IARS1, ICAM1, ICAM2, ICAM3, ICAM4, ICE2, ID1, IDI1, IDNK, IDS, IER2, IFI16, IFI27, IFI30, IFI35, IFI44, IFI44L, IFI6, IFIH1, IFIT1, IFIT2, IFIT3, IFIT5, IFITM1, IFITM2, IFITM3, IFRD1, IFRD2, IGF1, IGF2, IGF2R, IGSF6, IL10RA, IL12A, IL12RB1, IL12RB2, IL15, IL15RA, IL16, IL18, IL18R1, IL18RAP, IL1B, IL1R2, IL1RN, IL23R, IL2RA, IL2RB, IL2RG, IL6R, IL6ST, IL7, IL7R, IMPDH2, INF2, ING3, INO80B, INPP4A, INSIG1, INSR, INTS13, INTS9, INVS, IP6K2, IPCEF1, IPO7, IRAG2, IRF1, IRF2BP2, IRF3, IRF4, IRF7, IRF8, IRS1, IRS2, ISG15, ISG20, ISG20L2, ISL2, ITGA4, ITGA5, ITGA6, ITGAE, ITGAL, ITGAM, ITGAV, ITGAX, ITGB1, ITGB2, ITM2B, ITPRIP, JAKMIP2, JAML, JARID2, JAZF1, JCHAIN, JMJD6, JMY, JOSD1, JPT1, JUN, JUND, JUP, KANSL2, KAT2A, KATNA1, KBTBD2, KCNA3, KCNK9, KCNQ5, KCTD10, KCTD5, KDELR3, KDM5D, KDM6A, KDM6B, KGD4, KHDC1, KHDC4, KHNYN, KIAA0513, KIAA1217, KIF20B, KIF21B, KIF2C, KIR2DL3, KIR2DL4, KIR3DL1, KIT, KLF2, KLF3, KLF4, KLF6, KLF9, KLHDC7B, KLHL9, KLRC3, KLRF1, KLRG1, KMT2D, KNSTRN, KPNA6, KREMEN2, KRT10, KRT18, KRT5, KRT86, KRTCAP2, LACTB2, LAG3, LAIR1, LAMP1, LAP3, LAT2, LCLAT1, LCP1, LDB2, LDHB, LDLRAD4, LEF1, LEPROTL1, LGALS1, LGALS2, LGALS3, LGALS3BP, LGALS9, LGMN, LGR6, LHPP, LILRB1, LIMD2, LIME1, LITAF, LLGL2, LMBRD1, LMNA, LMO4, LOC128125822, LPAR2, LPAR6, LPCAT4, LRP1, LRPAP1, LRRC25, LRRC8C, LRRCC1, LSM4, LSM7, LTA, LTB, LTBR, LTC4S, LTK, LY6E, LY86, LYAR, LYN, LYPD2, LYPD3, LYPD6B, LYRM4, LYRM7, LYSMD2, MACIR, MACROD2, MACROH2A1, MAD2L1, MAEA, MAF, MAFB, MAFF, MAGEC1, MAGED2, MAML2, MAN1A1, MAN2B2, MAP3K8, MAP4K4, MAP7, MAPDA, MAPKAPK2, MARCHF1, MARCKS, MARCKSL1, MARCO, MARF1, MARK3, MAST3, MBD3, MBNL2, MBP, MBTPS2, MC4R, MCAT, MCCC2, MCL1, MCM2, MCM3, MCM6, MCM7, MCOLN1, MCRIP2, MCUB, MDFIC, MDK, MDM2, MDN1, ME2, MED13L, MED7, MEI1, MEIS2, MELK, MEMO1, MERTK, METAP1D, METRNL, METTL21A, METTL8, MFSD2A, MGRN1, MGST1, MGST3, MICOS13, MIF, MIMS1, MIMS2, MINDY1, MINDY3, MINK1, MIX23, MKKS, MKX, MLLT3, MNAT1, MNMIP1, MOAP1, MON1A, MORC1, MPHOSPH8, MPIG6B, MPLKIP, MRC1, MRE11, MRFAP1L1, MRM2, MRPL11, MRPL12, MRPL15, MRPL2, MRPL4, MRPL41, MRPL47, MRPL53, MRPS12, MRPS17, MRPS2, MRPS23, MRPS25, MRPS27, MRRF, MRTO4, MS4A4A, MSANTD4, MSH3, MSH5, MSN, MSR1, MT1E, MT1F, MT1X, MT2A, MTF2, MTFMT, MTFP1, MTG2, MTHFD1, MTHFD1L, MTHFD2L, MTRFR, MTRR, MTSS1, MX1, MX2, MXD1, MYADM, MYC, MYEF2, MYEOV, MYL2, MYL9, MYLIP, MYO1G, MYO6, MYO9A, MYOF, MYOM2, MZB1, N4BP1, N4BP2, NAA50, NAAA, NABP1, NACC2, NAGK, NAMPT, NAPSA, NBPF1, NCAM1, NCAPD2, NCBP2AS2, NCF1, NCF4, NCSTN, NDC80, NDRG1, NDUFAF1, NDUFAF4, NDUFAF8, NDUFB6, NDUFS4, NDUFS6, NECTIN1, NEK3, NEK6, NELFB, NET1, NEU3, NEXN, NFATC2, NFKB2, NFKBIA, NFKBIB, NFKBID, NHLRC3, NHP2, NID1, NIFK, NINJ1, NIP7, NIPSNAP3A, NKAPD1, NLE1, NLRP3, NMB, NME1, NME4, NOB1, NOG, NOL4, NOL8, NOP16, NOP2, NOPCHAP1, NOTCH1, NOTCH2, NOTCH4, NOXA1, NPAT, NPC2, NPM1, NPM3, NPRL2, NPTN, NR4A1, NR4A2, NR4A3, NRG1, NRG2, NRIP1, NRP1, NRROS, NSA2, NSMAF, NSMCE1, NT5DC1, NTAN1, NUCB2, NUDT1, NUDT3, NUGGC, NUP43, NXPH4, OAF, OAS1, OAS2, OAS3, OASL, OGT, OIP5, OLA1, OLIG1, OPRL1, ORAI3, OSBPL5, OSER1, OSM, OXSR1, P2RX1, P2RX5, P2RY14, P2RY6, P3H3, P4HA2, PACS1, PACSIN2, PAGE1, PAICS, PAIP2B, PAK1IP1, PALD1, PALM2AKAP2, PARM1, PARP14, PARP15, PARP9, PARVG, PAXBP1, PDAP1, PDCD1, PDCD11, PDCD7, PDE4A, PDE4B, PDE4D, PDE7A, PDE8A, PDGFD, PDGFRB, PDXDC1, PECAM1, PELI1, PER1, PEX2, PFDN4, PFKFB3, PFKM, PGAP2, PGLYRP2, PGP, PHB1, PHF10, PHF11, PHF21A, PHF6, PHGDH, PHLDA1, PHLDA2, PIDD1, PIEZO1, PIF1, PIGBOS1, PIK3AP1, PIK3R1, PILRA, PILRB, PIM1, PIM3, PINK1, PIP4K2A, PIP4P1, PIP5KL1, PITX1, PJA1, PKM, PKP2, PLA2G2D, PLAAT4, PLAC8, PLAUR, PLCL2, PLD2, PLD6, PLEK, PLEKHA1, PLEKHF2, PLEKHO1, PLEKHO2, PLGRKT, PLIN2, PLP2, PLPPR2, PLSCR1, PLTP, PLXNB2, PLXNC1, PLXND1, PMAIP1, PNOC, PNPT1, PODXL2, POFUT4, POGLUT1, POLD2, POLG2, POLR1E, POLR1F, POLR1G, POLR2H, POLR3C, POLR3K, POMC, PPA1, PPAN, PPAT, PPIA, PPIC, PPIF, PPP1R14A, PPP1R14B, PPP1R15A, PPP2R5E, PPP3R1, PPP6R3, PPT2, PRDM1, PRDM2, PRKAA1, PRKACA, PRKACB, PRKAR1B, PRKCB, PRKX, PRMT3, PROC, PROK2, PRR7, PRRG3, PRSS16, PRSS57, PRUNE1, PSAP, PSEN1, PSMB7, PSMD12, PSME2, PSMG4, PTCH1, PTDSS1, PTDSS2, PTGDR, PTGDR2, PTGER4, PTGES, PTGS2, PTMS, PTPN1, PTPN12, PTPN18, PTPN22, PTPN7, PTPRC, PTPRCAP, PTPRK, PTPRM, PTPRS, PTPRZ1, PTRH1, PTTG1, PVRIG, PXK, PYGB, RAB11FIP1, RAB11FIP2, RAB37, RAB4B, RABGAP1L, RALGAPA1, RAMP1, RAN, RAP1A, RAPGEF3, RASA4, RASD1, RASGRP1, RASGRP3, RASSF4, RB1, RBBP8, RBFA, RBM26, RBM38, RBM47, RBP1, RC3H1, RCBTB2, RCC1, RCCD1, RCL1, RCN2, RCN3, RECK, RELB, RELL1, RELN, RETN, REV3L, REXO2, RFK, RFT1, RFX5, RGCC, RGS1, RGS2, RGS3, RHOB, RHOC, RHOF, RHOG, RICTOR, RIPK2, RIPOR1, RNASE4, RNASE6, RNASEH2B, RNF125, RNF130, RNF144B, RNF168, RNF187, RNF220, ROR1, ROR2, RPF2, RPH3A, RPL18A, RPL23, RPL24, RPL27, RPL27A, RPL28, RPL29, RPL35, RPL36, RPL36A, RPL37, RPL4, RPL7A, RPLP0, RPP25L, RPRD1A, RPS10, RPS16, RPS17, RPS18, RPS19, RPS19BP1, RPS5, RPS6, RPS6KA1, RPSA, RPUSD2, RRAGD, RRP1, RRP1B, RRP9, RRS1, RSAD2, RTN4, RUFY3, RUNX3, RUSC1, RUVBL1, RWDD4, S100A8, S100Z, SAC3D1, SAMD1, SAMD3, SAMD9L, SAMSN1, SARS2, SART3, SC5D, SCAI, SCAP, SCARB1, SCGB3A1, SCN9A, SCNN1B, SCO2, SCRN2, SCT, SCUBE1, SCYL2, SDC1, SDCBP, SDF2, SEC14L1, SEC24C, SECTM1, SEL1L, SELENOM, SELENOW, SELL, SELPLG, SEMA4D, SEMA7A, SEPTIN1, SERINC5, SERPINA1, SERPINB10, SERPINB9, SERPING1, SERTAD1, SESN1, SET, SETD2, SFXN1, SGK1, SGK3, SGSH, SH2D3C, SH3BGRL2, SH3BP1, SH3BP2, SH3BP5, SH3GL1, SH3GLB1, SH3TC1, SHC1, SHFL, SHISA5, SHMT2, SIAE, SIGLEC1, SIGLEC10, SIGLEC6, SIGLEC7, SIGMAR1, SIL1, SIMC1, SIN3B, SIRAL2, SIRPA, SLA, SLAMF7, SLC11A1, SLC12A4, SLC16A1, SLC16A14, SLC16A3, SLC17A9, SLC19A1, SLC1A5, SLC22A17, SLC22A31, SLC25A32, SLC25A33, SLC25A37, SLC25A4, SLC25A5, SLC26A6, SLC27A1, SLC30A5, SLC30A7, SLC31A1, SLC31A2, SLC35B4, SLC35E3, SLC35F2, SLC36A4, SLC37A4, SLC39A10, SLC39A11, SLC3A2, SLC40A1, SLC41A3, SLC44A1, SLC46A3, SLC4A10, SLC50A1, SLC66A3, SLC67A1, SLC6A9, SLC71A2, SLC7A5, SLC7A7, SLC8A1, SLC9B2, SLC9D1, SLCO4C1, SLF1, SLFN5, SMAD1, SMC2, SMC4, SMDT1, SMIM1, SMIM13, SMIM14, SMIM30, SMOC1, SNRPD1, SNRPD2, SNRPD3, SNRPE, SNRPF, SNX15, SNX18, SNX9, SOCS1, SOCS2, SORBS3, SORD, SORL1, SORT1, SOWAHD, SP2, SPART, SPATA24, SPATC1L, SPATS2L, SPC25, SPEF2, SPG7, SPHK1, SPINT2, SPN, SPON2, SPRYD3, SPTBN1, SRD5A1, SRD5A3, SRGN, SRM, SRSF2, SSBP2, SSH2, ST14, ST3GAL1, ST3GAL6, ST6GAL1, ST6GALNAC4, STAT1, STAT4, STAT5A, STBD1, STIM2, STING1, STK40, STMN1, STOML1, STOML2, STT3A, STT3B, SUGP1, SUN2, SURF2, SURF4, SUSD3, SYCE1L, SYK, SYNE2, SYNE3, SYNGR2, SYT1, SYTL1, SYTL3, SZRD1, TAF1C, TAF1D, TAF3, TAF4B, TAF9, TAGAP, TAMALIN, TAP1, TAP2, TASL, TBC1D10C, TBC1D9, TCAF2, TCEA3, TCEAL3, TCEAL8, TCN2, TENT5A, TENT5C, TESC, TET2, TEX10, TFAM, TFDP1, TFDP2, TFEB, TGFB1, TGFBR1, TGFBR2, TGFBR3, TGFBR3L, TGIF1, THBD, THBS1, THEMIS2, THG1L, THOP1, TICRR, TIFA, TIGIT, TIMM10, TIMM13, TIMM8A, TIMM8B, TIMP1, TIPARP, TKFC, TKT, TLCD4, TLE3, TLR2, TLR4, TLR9, TM2D3, TM7SF3, TMBIM1, TMBIM6, TMC6, TMED3, TMEM106C, TMEM134, TMEM147, TMEM150A, TMEM154, TMEM156, TMEM167A, TMEM184B, TMEM191C, TMEM205, TMEM220, TMEM242, TMEM263, TMEM97, TMSB4X, TMUB2, TNF, TNFAIP2, TNFAIP3, TNFRSF10A, TNFRSF10B, TNFRSF10C, TNFRSF12A, TNFRSF13B, TNFRSF13C, TNFRSF14, TNFRSF17, TNFRSF18, TNFRSF1A, TNFRSF1B, TNFRSF21, TNFRSF25, TNFRSF4, TNFRSF8, TNFSF10, TNFSF12, TNFSF13, TNFSF13B, TNFSF14, TNFSF8, TNFSF9, TOP1MT, TOR1B, TOR2A, TP53I3, TPMT, TRABD2A, TRADD, TRAF2, TRAF3, TRAF3IP3, TRAP1, TRAT1, TREM1, TRERF1, TRIAP1, TRIB2, TRIM14, TRIM22, TRIM27, TRIM28, TRIM32, TRIM39, TRIM52, TRIM8, TRMT10B, TRMT10C, TRMT2B, TRPM3, TRPV2, TSC1, TSC22D3, TSEN2, TSFM, TSHR, TSHZ2, TSPAN5, TSPAN6, TSPO, TSPYL2, TST, TTC39C, TTC7A, TTF2, TUBA4A, TUBB, TUBB6, TXLNB, TXN, TXNDC5, TXNIP, TYMP, TYMS, TYROBP, TYW3, UBA5, UBAP2, UBE2E1, UBE2E3, UBE2G2, UBE2L6, UBE2S, UBE2T, UBL7, UBXN8, UCHL3, ULK3, UPK3A, UPP1, UQCC5, UQCC6, UQCRHL, URI1, USP11, USP18, USP36, USP39, USP6NL, USP9Y, UTP4, VAC14, VAMP5, VARS1, VASH1, VAT1, VCF1, VDAC1, VEGFA, VEGFB, VIM, VIPR1, VIPR2, VPS37B, VSIR, VSTM1, WARS1, WASF1, WASHC2A, WBP1L, WDR11, WDR12, WDR18, WDR3, WDR36, WDR4, WDR45, WDR64, WNT10A, WNT5A, WRAP53, WWOX, XAF1, XBP1, XPO6, XRCC2, XRCC4, YBEY, YBX3, YES1, YPEL5, YRDC, ZBED5, ZBP1, ZBTB16, ZBTB43, ZC3H12A, ZC3H8, ZCCHC2, ZDHHC12, ZDHHC14, ZDHHC21, ZEB2, ZFAND1, ZFAT, ZFP36, ZFP36L1, ZFP36L2, ZFYVE16, ZFYVE21, ZMPSTE24, ZMYND15, ZMYND8, ZNF121, ZNF138, ZNF160, ZNF274, ZNF280D, ZNF302, ZNF318, ZNF331, ZNF350, ZNF37A, ZNF414, ZNF430, ZNF445, ZNF516, ZNF562, ZNF581, ZNF585A, ZNF600, ZNF675, ZNF688, ZNF749, ZNF791, ZNG1A, ZNG1E, ZNHIT2, ZRSR2, ZSCAN9, ZSWIM6, ZYX, ZZEF1
